Source: Rummagene, which extracts columns of genes from supplementary tables. Genes are given as human symbols even where the study used another organism, and not in the table's order.

Genes (74): MMP2 RNASE4 FOLR1 SFTPB MBL2 ATRN COL7A1 PRG4 SPON1 CRH C6orf120 CCL23 CALR CLPS NBL1 C1orf56 COMP OPRPN GFOD2 SECTM1 EFEMP2 FN1 SMR3B B4GALT1 COL11A1 COL6A1 GIP TFF3 CARTPT WNT10B CRISP3 S100A9 PLA2G2E IL33R RARRES2 PXDN CLCA4 ERBB3 DKK1 SOSTDC1 SLPI CLU CRISP2 AMELX CPN1 MUC5B CD164 SEMA3A AGR2 TNFSF11 MMP26 CPA2 LOX ZP2 SFRP1 GGH PCDHA10 CD59 APOA1 PAPPA COLEC10 THSD1 COL3A1 COL4A2 F9 AFM AGGF1 POSTN ITIH3 APOH COL5A2 BMP2 AEBP1 PDCD1LG2
Column: pone.0052745.s004.xlsx-Table_S4-Unnamed_0
Caption: the 322 gene expression profiling data and computed the AUC value of these genes (**Table S4**)  Area Under the Curve of genes that encode secretory proteins. (XLSX)  Click here for additional data file

Genes (28): AR PADI4 KDM6A JUN FOXP1 FOXP3 ELK1 ELF1 TFAP2A TFEB EOMES MYC EGR1 CREB1 MITF ETS1 ESR1 NANOG XRN2 TTF2 TP63 E2F4 E2F1 PBX1 SOX2 HNF4A FLI1 RUNX1
Column: pone.0052745.s002.xlsx-Table_S2-Unnamed_0
Caption: regulate the 349 genes. Twenty nine transcription factors with statistical significance (p<0.01) were found (**Table S2**)  Potential Transcriptional Factors that regulate genes in the 349-gene signature. (XLSX)  Click here for additional data file

Genes (1719): PRICKLE1 EIF5A ASS1 MELK BIRC2 IL12A NDC80 GFAP ITGB5 FGD4 PSMB6 COL4A5 TIA1 TRIB3 FASTK TP73 SKP2 EIF4G3 IL6 ATM NAV2 WWC1 GNL3L PIK3CG DCBLD2 PPP3CA CD46 MYC GPHN ANAPC7 WSB2 ZNF319 ANXA1 PPARG POR MFGE8 KLK5 SOCS2 SMOX COL18A1 HNRNPH1 ADAM19 CDCA3 CRNKL1 NOCT DDB2 MEST RPL21 MED13L SENP1 METRN GPX3 HMGN3 CDC25C CHI3L1 TF TFAP2C SP1 DCT WFDC2 MAP2K1 ADRM1 SELENOS NPM1 RNF144A RUMY4 CDH1 PLP2 NAV3 DNMT1 TPRN KDM4B SPTBN1 RPS14 GLS GCHFR EGR1 STAT3 SULT1A1 TRIM4 ATP1B1 CKS2 PKD2 CDK4 CLP1 SNRPA1 HLA-DRB5 SGCB SHCBP1 POLE2 KRT19 ZNF277 SCFD2 KLK10 LTBP1 CASP10 CD47 ABHD2 PDE1B MLH1 MGAT2 SLC31A1 EIPR1 TMEM50B CANX CMSS1 PABPC1 IGF2BP2 KLK6 RASSF1 AHCYL1 TFAP2A ARC ARF6 NME7 TCTA ERBB2 TRAF1 IFI30 YARS1 POLR2E CSNK2A2 TNFRSF18 AKR1C1 PTX3 TNFRSF10C CEMIP DUSP3 CTNNB1 TWIST2 ZBTB18 CTSL RPS27L ALDOC ARHGAP24 DNAJC9 HNRNPA3 UBQLN2 SLC1A2 ESR1 STMN1 COL11A2 RASA3 DAPK3 LDLR SLC30A1 AK1 FAM234B TMSB10 NMNAT2 ZMIZ1 DFFA PRDX6 ABCC10 TFB1M SH3RF2 HSPA6 FOLR2 MAP2K4 NR1I2 APOD EIF1AX MPO BAMBI GINS1 TUBA1A COPE CCNA2 OPTN CCNG2 BRD2 BAG5 NOS3 MTOR ATP5MC1 FHL1 TNS3 PAPPA SRPK1 TRMT1 CREBBP DNAJB4 CYP19A1 CMIP TMEM59 ADK HDGF AS3MT ABCB6 AR MARCKS BIN3 SRPK2 BAG6 SETMAR DHCR24 THBS1 MRPL49 RGS4 CAPRIN1 ITGAV XPC HERPUD1 SYBU SINHCAF PKD1 DLGAP5 PMP22 ATOX1 DNAJB12 MMP9 BIK FAM13A RANBP2 CDK2AP2 SERPINB8 ABCA10 RFX5 SEPHS1 NOL8 ATP7B BTG2 TRPC3 MECOM ACSL3 NCAPG STON1 FARS2 PSD3 EPS8L1 AVPI1 MT1G TPD52 CALB2 USP14 BIRC5 PLK4 KIF4A RAD23B OLFML3 TUBB BACH1 ABR SAA1 GRK7 SLC39A7 PINK1 TMTC2 NAB1 ZNF23 IL1R1 MPZL2 NOD1 SRP19 ABCA8 PSIP1 TRIOBP GM2A PSEN1 BCL2L11 FASLG TNFAIP8 PIDD1 SPARC EDN2 GSN EIF4EBP1 PLIN2 TGIF1 E2F1 ABCG2 CCNE2 PROC BHLHE41 LAMB3 SLC16A1 NEK2 TM2D2 SERPINF1 HSD17B11 ASNS SLC7A5 LTF RRM2B CMBL CDK7 KCNMB4 F2 CNOT3 ELOVL6 ISG15 CIDEB MVB12B MMP2 HMMR CAMK2B EXT1 RIN2 ESR2 FUCA1 HNRNPL RAP1B ARID5B TYMP TMEM134 DIAPH2 ERBB3 ZFP36L2 MPG CACYBP ABCC11 SNRNP25 RPS4X TPI1 KLK4 RAD51AP1 AKT1 GUK1 CDH2 CD151 GLI3 TPD52L2 PTPN13 FBN1 SP110 CYFIP2 PAFAH1B1 ABCD2 PLK2 FGF2 GPX1 YBX3 PPP1R17 DNMT3B SNRPD1 RPS18 BMAL2 BRCA1 CASP8 RHOT2 DHRS2 CTH PGK1 EXOC6 TOP2A TRAF3IP2 NDUFS8 ERCC6 HSD17B4 HNRNPAB CLDN3 BRCA2 RAD1 PCCA GMPPA P4HA2 SAC3D1 USP32 ACVR1C TLR9 LCP2 ECE2 NHS XRCC6 MIS18A RGS3 UCP2 BCAS4 NCBP1 MAGEA3 IFNG CDC73 COL4A2 SKAP2 CA12 FADS1 ZNF79 MAP1LC3B PKIG B3GALT4 DDR1 GUCY1B1 BAX MTUS1 TNFSF13B PDPK1 AXL LGALS4 PBX1 RASL11B IL3RA SULF2 GULP1 PFKFB4 CPSF1 FANCL GP1BB ALDH1A1 PBX2 CNTF SLC1A1 FOXM1 FASN IL1B SLC6A8 RFK NRP1 MAPK7 MAN1A1 HJURP ANP32A RAF1 PRKDC CYCS NPPB EHBP1 SERPINH1 TNFRSF11A SIPA1L1 PDCD5 CXCL5 PGRMC2 ERCC2 PIK3CA ETV6 NUMA1 PPIE CLCN3 KLF4 TRADD NUF2 GJE1 CERS6 RPS6 MAP3K5 DEDD FAS CFLAR NDUFA3 INSIG1 JUN RSU1 COL13A1 CHEK1 PTPRK COL7A1 UACA FMNL2 TMEM168 CDA TNFRSF10B BID IPO7 TREM2 ENTPD6 ANXA5 VEGFA DPYD LBR DAG1 LANCL1 MKNK1 SYT1 E2F3 HOXC13 RFXANK PRDM7 SLC40A1 STC1 PTGER3 ZFP36L1 EFNA1 KRT7 RBPMS ZNRF3 BCL2 DCTD KCNK1 PTPRF DNAJB11 INKA2 APAF1 RFTN1 SYNJ2 BBS4 KIF5C ABCA5 TACC3 PPM1A CHCHD3 ITGA9 FCHSD1 TOP1 MAPRE3 GSTA2 PDXK CHEK2 PDF MRPS15 NIFK CDC27 EIF2AK3 SSX2IP MAT1A GAS7 FOXF2 PSAP TINAG BCAR3 PPM1D BSG MAD2L2 DDIT3 ADCY6 ZBTB48 ARMCX2 LGALS3BP SLIT2 THAP5 CDH3 LSM3 TP53BP1 TTK RNGTT FAM78B RBM18 SLC22A7 PKM ARHGAP22 S100P SLC16A3 C3 DOCK1 ZNF552 SH3BP2 BCLAF1 KCNK3 RGS10 CCNB1 UBE2B PCDH7 MAPK8 GOT1 ATG7 ABCA6 DIABLO PRKCI ANXA2 SWAP70 RAPGEF3 SLC9A1 CDKN2C ATP6V1C2 FAM168A ABCC6 UBE2N STAT6 RHOC OSR2 OGFOD1 KAT5 LRRTM2 UNG EIF1 CTCF CYP2A6 CERS4 MED4 KRT17 ZRANB2 PDIA3 FOXC1 RPA1 CHCHD7 CSPP1 ANG ELMO2 NMI KIF11 RB1 TRA2A CCNB2 CCNH NCBP2 XRCC5 LRBA PTGES TXNRD2 MAD2L1 PTPN7 PRKAB1 LITAF NUSAP1 COL6A1 TRAF5 ANKRD11 P3H2 MMP17 HTRA2 GFPT1 TIMM13 TIMM10 MAP2K3 GDF15 GRAMD4 MAPK9 IRX2 HSPA5 DKK1 CDK2 STIP1 PRIM2 CDCA8 MAGEA12 MPP2 EPO HS6ST3 KRT18 CSTF3 MAP2K6 SRSF3 ITGAE SLC25A4 NARS2 CHAC1 OSGIN1 NACC1 TSPAN9 RAB28 H4C3 MAL PHIP YBX1 ATP6V1C1 NLRP1 SERP1 CAPN2 CYP2C9 FURIN HEY1 RAI14 ST6GALNAC6 STAT1 MICB ARFGEF1 RUNX3 PRRG4 ALG8 FDXR RAD50 EID2 CAPZA2 RPL23A ABCC9 TNIK NBR1 SQSTM1 PSMD12 SLC29A1 TRRAP GALNT7 BCL2L12 NODAL COPS5 GSTP1 TFF1 FDPS PMPCA SLC22A2 MSH2 PADI2 GSTA1 IGFBP6 ABCB7 HNRNPA1 DUSP6 SLC31A2 SRPRA ALKBH2 CDKN1A HSPE1 FKBP2 PFKP AMN RBM25 AKT2 ATP6AP2 SPTLC2 MMP15 BUB1B SS18L2 ABCC4 CASP4 CASP7 PLCE1 AOX1 HS2ST1 TXNDC17 KRT13 SRI PHLDA1 ROR1 LIMK1 BRIP1 SNRK C1D PPP1R42 XCL2 EIF4A1 GFRA1 PIK3C2B TJP3 UNC5C MYO5A NEDD9 AIFM1 STC2 SDHB CCDC85B NDUFB7 ARF3 SNAPC1 TSPAN12 STK11 NDUFA13 RPS4Y2 SDC1 CDK1 TIPIN PRODH PIK3R2 MAPRE1 ATF2 TSPAN5 MED1 ESM1 MAPK12 SPON1 HSPA1B GSTA5 ABCC2 CSF3 ERCC4 DUSP23 TP53I3 VASN POSTN UBE2E2 TNFRSF10A EIF4B SLC7A11 POP4 TGFB1 PAK2 HIBADH BGN MCM2 RBBP9 MET TERT TRIM2 SOD2 PDE4C ZFAND2A SERTAD2 BCCIP MPHOSPH6 AREG CITED2 TRAP1 NUDT15 NAA30 ATP6V1A F7 SLC67A1 ATF5 SUCLA2 VAMP8 DRC4 CCND1 NR2F1 TMEM135 SIRT3 MSMO1 GSTO1 SRGAP2 LYN TJP2 KLF2 CCN1 APOE IGFBP5 GADD45A PHLDA2 KLK1 STEAP1 MT1E GSTM1 COX17 CST3 KLK8 CSNK1A1 PRKAA1 CASP12 FAM53C SNAI1 KIFC3 CEBPD GAPDH PFDN5 CCNE1 BBC3 FTO CYP1A2 HERC5 NDUFV1 GAMT ZKSCAN8 MAPKAP1 SERPINE2 CDC14B IGFBP3 ADORA2B DTYMK ALDH9A1 EPSTI1 ASTN1 NCAPH PIK3R1 HIF1A NTHL1 CD24 GCNT2 STK17A GAS1 ERFE DAB2 LTBP2 CENPA MT1X STRADA RPS6KA1 P4HA1 OGT LHFPL6 TNFSF13 ZFYVE9 SOWAHC TP53 RUVBL2 ABTB2 CLIP2 DUSP14 TANC2 MAP2 FLII ST7 CXCR1 TXNRD1 DPP3 PPIA TMEM47 RPL36 CNN3 PTGES3 BMI1 MGAT3 RNF43 BIRC3 FXYD3 DUSP11 NUMB MYCBP EEF2 THY1 NKX2-5 GSTM3 XRCC1 POLK TGFA PMAIP1 FGF5 GCC1 SLC51A PRC1 DYRK2 RFC5 AKR1C2 AKR1B1 SRXN1 RHEB CTDSP1 ABCB4 BNIP3 YWHAQ PMS2 RAD23A DPM1 ATP6V1G2 GPC1 BCAM HBA1 TOX2 MAD1L1 PPM1G EGFR PTGS2 TP53INP1 MRPS18B ZMYND8 TNFAIP3 DONSON ABCE1 ITPA POU5F1 GPAA1 RAD21 MFN1 RAMP1 SEMA4D COX15 NFATC3 CD63 AMFR ALG2 HDAC6 TOB1 CASP3 RAPGEF5 FNDC3B UPK1B IL10 DYRK3 SMYD3 TP63 TANC1 TGFB3 NISCH DOK1 FANCG MAPT ABCA7 SHC1 TGM2 DTNA GLRX2 DDIT4 TBL1XR1 AAMP FSCN1 CAV1 EMP3 GCLC TLN1 PGF MAGEA6 RTKN VAPA EPHB2 AKT3 GRK5 ASPM ONECUT2 NFE2L2 IL4R DAD1 MRPS27 ACACA HSPA9 SULF1 SLC22A3 MAP3K20 PERP COL1A2 NES EMX2 ID4 ABCC8 RABEP1 KIF3A CLEC16A ADSS2 NAV1 FRMD4A PARN NFIC CD40LG PPP1R15A CD274 PSMA4 PRDM1 NME4 PTPN14 PAFAH1B3 PSMA2 SRGN XPO1 ANXA8 PCNA TBC1D22A HSPB3 DHFR SPCS2 IRS1 MAP4K4 THNSL2 ARHGEF2 FDFT1 ATP6V1H SLC20A1 SMAD3 DMBT1 AKAP12 URI1 HSPA8 FABP1 KHDRBS3 TRIM28 TIMM22 MBD4 ZYX MYH10 ITGB6 IGFBP4 CTAGE4 PCK2 EIF1B FGF9 CXCR6 KLHL3 GTF2I LIMCH1 ICAM1 MANF TXN CXCL2 KIF12 HLA-G TWIST1 PPP3CB GMDS DENND1A PUS3 SLC7A8 F3 FHOD3 TMPO UAP1 ATR BLCAP CXCR4 IDH2 KLK9 INPP5A AARS1 THADA QSOX1 CTNNAL1 TBL1X TFPI2 ARR3 ANKRD22 BECN1 EDN1 CDKL5 GPR35 WRAP73 FCHSD2 ADAM10 S100A14 BAK1 NLE1 PCOLCE LHB ETS2 ZIC1 CREG1 NXF1 ABCA1 DNAJA1 TUBB2A FAN1 PDCD1LG2 MEIS2 ACKR3 ABCC1 BCL2L2 HDAC4 ACADL AKR1C4 RRM2 CTTN FOSL1 ULBP2 LIF YAP1 ERCC1 CIZ1 NOTCH2 MICU1 VWF CORO1C SAV1 ACADVL MMUT EDNRA MGMT HS3ST3A1 USP5 PAPPA2 SLC25A13 TEP1 SRC PSMB1 L1CAM CD44 BIN1 CLPX MCM4 DSPP TRHDE NUDT4 BRMS1 PLK1 SULT1A2 BCL6 SIRT1 MAPKAPK5 GSK3A VCAM1 RPLP1 RPL10 SLC35E4 SNAI2 CES2 LGALS3 MED21 TFIP11 IL17RB CASP5 QRICH1 VAV3 COL12A1 RNF34 COL6A2 MT2A GLB1L CYP1A1 RNASET2 FYN CDC37 MT1F ATXN7 SPINT2 CDCA7 CRELD2 TSPO HDAC9 METTL6 PPP1CB BAD HRAS GOLGA8A RACGAP1 HLA-DMB KIF5A ARHGAP10 SIVA1 DEPTOR SELENOK XBP1 MMP3 PRDM4 CASP2 FAM3C ENPP2 THAP10 KRT4 TXNIP DBF4 ISCU ING4 PXDN CYP3A4 RDH11 PTK2 SLC17A5 LAPTM4B NME1 MMP10 PGR RSRC1 LRIG1 OSMR PPIB SLC6A15 UGT1A3 SDF2L1 SP140 SH3BGRL3 BUB3 CDK2AP1 PNN RBM3 GSK3B CD4 GPI WDR46 FAM171A1 NOTCH4 STYX IL11 DUT YES1 ANXA4 KLK15 MPRIP LIG1 KCNMA1 TRIAP1 TNF TMEM200A SIK1 CWC27 DDB1 MMP1 ADA UGT1A6 RBX1 DDX23 NKAIN1 HSPA4L F2R SLC25A25 PALM2AKAP2 BTG3 MT1A PIGA CLEC11A HNRNPD TXNDC9 HLA-A EXOSC8 MT1H XRCC3 KLK7 DYM NANOG LPP FOXO3 PTP4A1 CILP DBI MDM2 ITGB8 UMPS COL1A1 NMU SRGAP1 TRIP13 FMOD WIF1 PROM1 NOS2 CSF2 PTGS1 TMEM97 CDC5L CLU HSPB1 IFITM1 HMGB1 RELA ECT2 NUDT1 APOBEC3C ITGB1BP1 ETV4 POLA1 DYNC1H1 SCN3B SPTAN1 PPIF HDAC1 ERVFRD-1 P2RY11 PRKCA RRAGD CEBPG PLXNB2 RPS5 MAFB SLC25A12 PLPP2 MAGED2 ZIC2 PTK6 SFN CDC42 LAMC1 PAICS NCOA3 ASAP2 HLA-DPA1 VIM REXO4 EFCAB7 GTSE1 GPR39 MAPK14 NFKB1 HOOK1 DNM1L ATP7A DRAP1 ALB TYMS TNRC6B UROD F8A3 GSTT1 STX8 SRSF2 TSC2 NINJ1 SLC12A2 ARHGDIA DST CRK DENND4A ABCB8 CYP2C8 EEF1AKMT3 COL4A1 ABCB11 NFYA ABCA12 FAR2 CYP1B1 PLIN3 FST CA9 SERPINB5 SP100 IKBKB OSBPL10 KIF20A DMTF1 EEFSEC PBK AMPD2 CDC20 FRAS1 GINS2 RAB40B NFKBIA COL6A3 HNRNPA2B1 HLA-C EIF3A EGF GOLGA8B SH2B3 PEAK1 ZEB1 REEP5 CEBPB ELAPOR1 BTG1 SDC2 MT1M SERPINB2 NFIB SNAP29 ABHD11 MOK KLF6 GFPT2 STK39 ZNF503 CHST11 DBNL EIF5B PDIA4 ABCC3 KLK2 HOXA9 ERCC5 SPP1 PPM1B SIK3 FTH1 SLC35E3 SCRN1 ABCA4 EPN3 BMP7 IGF1R ROCK1 CLOCK CENPF KCNA5 ADD3 CDK20 SNAPC3 JAG2 RAB8A E2F5 ZNF274 PRKACA CAPN1 DLX2 FAF1 MRPL57 CD55 NEDD4L KIF14 RING1 MAPK13 PHGDH DCLRE1C FLT1 EPCAM TRABD FBXO9 RBM38 POMZP3 BLOC1S2 GUSB FANCC WDR70 SERTAD1 RPL6 SMG1 DSP LAMP2 MMP16 ZDHHC14 UBE2L6 WT1 WNK4 CYP2D6 CYP3A5 PDSS2 XRCC4 FGFR3 NCAPD3 ABCA9 PPP1R1B SAT1 AKAP13 UBIAD1 ID2 SLC1A3 RGS17 IL13RA1 KIT BMP4 NCSTN TNFSF9 CYLD SKIC8 TMEM43 TRAM1 BCAR1 PSMB10 HPCAL1 MTHFD1L GSTM2 PUF60 PLPP1 RALB CHST5 NCOR2 HSD17B8 MINK1 GNAS CDC40 FOS H2AX IER3 TMEM205 KISS1 BCL2A1 RAB7A IER5 TSPAN10 PARP2 MAPK1 AURKA TMX4 PARP1 ERRFI1 CUL9 CA2 HNRNPCL1 FLNB ZMAT3 SLC39A14 IL33 FEN1 IL18 GCLM VEGFC A2M CAD DEK KPNA2 P4HB TCF7L2 VCX GRPEL1 PKP2 KCNH2 GCNT1 EP300 RPUSD2 IL4 MNAT1 CNIH3 RBFOX2 SOX4 DICER1 SESN2 HSPA14 SCG5 BCL2L1 SRBD1 ALDH3A1 CDK6 BAG1 CLDN7 XPA SRP72 PLK3 ATG5 CELSR2 HSPA1A MAP2K2 KLHL21 NEURL3 ARHGEF6 SLC61A1 SCN2B NDUFA1 SLC2A3 HLA-DMA NAT1 ITM2B CMTM8 FADD EPB41L2 BATF3 NSMCE2 ABCB1 XCL1 SAP30 RXRB CCL2 KCNA7 VCX3A XIAP PRNP RBCK1 DVL3 CAT EXOC3 PPP1R9A EIF4E NR4A1 ABCB10 MPP3 FAM20C CDKN1B OGG1 PTEN SOCS1 SRSF6 ABCA3 CXCL8 SESN1 MOV10 POLR3E PNMT HEXIM1 SEC31A ETFA CDH11 CDKN3 PAX8 MACF1 HMGA2 MLEC RGS2 APEX1 ERBB4 GNB1L ANXA10 RAB2A KLK11 CD59 COQ8A TRAF4 MADD RFC3 FUT8 SET SERPINB4 GRN AHCY PHKA2 FN1 BDH2 ITGB1 ITGB4 TNFSF10 TSC22D1 CXCL1 CCNY KCNK15 CCS CCAR1 MRPL40 PDSS1 SCUBE2 APOC3 PARD6A HES1 UGT1A1 LRP1 CHFR UGDH KPNB1 MCL1 KLK12 CDC42BPB SLC38A1 PROS1 NBAS UCHL5 MT3 ZNF195 BIRC6 SNRPA YPEL3 FBL APLP2 ABCC5 IL13RA2 SLPI PRDX2 MAPK3 PLS1 NOTCH1 KMT2A HHEX TYW1 TAP1 GSTM5 TANK CALCB MUC16 RBP1 HMGCS1 UST AKR1B10 CDKN2AIP VPS52 FGFR2 SOD3 NKX3-1 PRL ELMO3 SEC62 SUB1 MAML2 MED27 KLK3 CFHR1 TTC3 TENT5A SLC6A12 BUB1 SLC30A3 NIBAN1 CTNND2 S100A4 SNX10 CKMT1B MAP3K1 MNS1 TNFRSF10D FTL PI4KA PTP4A2 NAIP NFE2L1 IFNAR2 RBM17 RAC1 PIK3C2A VWA5A TERF2 NDUFB2 CXCL12 EHF TDG CDKN2A CNTNAP2 CASP9 MSH3 HMOX1 FANCD2 ATF3 TLR2 SERPINE1 MGST1 DUSP1 ABL1
Column: pone.0052745.s005.xlsx-Table_S5-Unnamed_4
Caption: we searched CTD database for genes that could associated with sensitivity to platinum/paclitaxel-based drugs (**Table S5**)  Genes interact with platinum or paclitaxel searched from CTD database. (XLSX)  Click here for additional data file

Genes (1852): SLIRP PLAC1 CEMIP PPP1R15A CHRNA5 MBNL1 IFT88 LTF IFNLR1 MAOB DNAL1 KCNG1 NLRP1 NUP93 GSS PDE4B ACSS2 PLXNA3 BUD13 ALYREF PSMB9 IFTAP GSTA4 ASAP2 GTSF1L FTCD TRIP11 ACOT8 DDB2 RIOX2 CDH2 PAFAH2 CHID1 COPB2 FAM53A CNOT9 MAP9 MSMO1 SLC41A2 AOPEP RAP2C PPHLN1 ACO1 MAP3K5 STOM ACAP3 LIFR CHRNA6 PIK3AP1 NICN1 MPC2 SIGIRR LUC7L AK1 COMMD4 DSP LRFN5 RCAN1 GTPBP4 SYNGR3 CCDC191 POLD4 DUT F2RL2 MDH1B TMEM88 ITGA7 TBC1D22A LPCAT3 TSLP RASL11B DTD2 PITRM1 GUCY1A1 LRRN3 DKC1 ACTN3 SEC63 ZNRF3 REEP5 L3MBTL4 TACSTD2 ITGA6 PSMA1 C1QBP RPL23 GALNT1 CENPW HOXD11 SYT12 TSC22D1 ANKH GLA PLPPR4 COA1 ZBED5 ATP8A1 HUWE1 DCAF5 ORC1 OXCT1 CRABP2 PFKL MICOS10 NR1D2 GMNN ATP5MC2 ADAMTS19 SERPINE2 SEMA3C MEF2C MRPL39 TBC1D24 HOXA9 NDUFB8 BCL11A CD160 HEBP1 SDHB DHFR2 SGPP2 MMP10 SERPINA3 CDK2 CCT6B NCK2 ARHGAP42 MTFR2 MCOLN3 MEOX2 KCNJ2 RAD51AP1 TMEM128 HAUS3 CCDC80 RTL10 HOXD13 ADGRL4 DGAT2 SETD6 DONSON CUL5 TPM2 KIZ MOSMO SRP14 LMNA GABRA5 NIPAL3 SEC14L1 RNF40 SNRPA1 LUM NAP1L5 COX7B IRAK1 PWWP3B TRIM31 HAPLN1 STARD13 TPM4 PYROXD1 IDNK PGLS COL21A1 SLC60A1 OR10A4 SCARB1 FOXA1 HAUS5 MEGF10 LARS2 EVA1B WLS PSG2 WWC1 C1S ACTN1 CAST H3-4 ECI2 CCNA2 NRIP1 RPS6KA5 HOXA2 FYN MLH3 PEX10 OCLN PABPC1L FDPS USE1 LATS2 PRSS16 KLF4 IRF2BP2 TM4SF18 EMD PDHA1 TRMT10A AMBN SHCBP1 TMT1B MDGA2 DUSP1 LAMP2 IL13RA2 ANO3 CRBN AFTPH MAGED2 FKTN ERRFI1 FNDC5 HAS3 TEX29 PDGFC NUP205 TRIB2 CAB39L ZSWIM2 RHOB CAVIN4 ZNF148 NCBP3 MPP1 EPHA3 PAM SLC75A1 ZNF449 UBE3B CPPED1 GPR37 NPAS2 MARCKS TBCD CNIH4 SLC4A4 ZNF264 POLR1G BAMBI ATP5MF AKAP12 PCDH7 MSANTD4 RPL13A POMP ZNF92 ITPR1 CT45A5 SPG11 CHURC1 SAMD4A IL11RA ZBTB49 GPR161 ING3 GUK1 DDX5 SNAP91 C1orf115 ZNF84 SINHCAF RAB3IP GNRH2 PTRHD1 ZNF112 LOXL1 EXOC5 HNRNPD MGAT4A CPEB1 ANTXR1 LTAP1 TMX3 GM2A RNF125 RBM11 ELMO1 PDK1 ITPR2 ZNF654 SLC44A1 NUDT6 C6orf89 GPX1 SRPX ARHGEF15 LRRC8C FAHD2A ZNF75D CDC45 HRH1 CCNB1IP1 SYNJ1 ATP6V0D1 WDR4 HSD17B10 LRRC40 SLC25A27 RFK CRACD KISS1R MTCP1 PDGFRL NCAPG2 RTN1 CLTB PSME2 PGM1 EHD1 CCDC127 MTUS1 TMEM125 VIRMA ST14 IGFBP7 CYP4V2 ACACA SMARCAL1 SUB1 TUFM ACSL1 EFTUD2 NCOR2 FAM107A LY6E GBP1 SOX4 ZNF664 VENTX CCNQ POLR1D GDI1 MAMDC2 PDE5A AGPAT5 SNCA DIDO1 RIBC2 CDON MDH2 MCM5 FTL MDFIC HGF ZDHHC23 GINS2 GJA3 NDUFS3 CALD1 KIF1B PACRG GATM STX18 HMGN5 BIRC5 TAPT1 GNG2 STIL TCEAL3 TMC4 HOXA7 PPP1R36 TUBB2A PSD3 PDGFD SRD5A1 GSDME MMP1 LIMD1 PTEN MLIP TNS4 CCDC178 BMP8A ALKBH6 CEP78 YWHAH AK9 LRATD2 CAPZB PLK2 RETNLB ST8SIA4 AGPS POLR3A FDCSP C2orf15 NUSAP1 TFPI2 AP1G1 PI4K2B OGFRL1 SLC12A4 CENPI CYB5R3 AIFM1 TLL1 GSN CFH MAP1LC3A SLC35B3 COL6A3 POLA2 SCML1 XRCC6 NABP1 COL13A1 TRAM1L1 SSH1 GGT1 KRT83 MIS18A FJX1 RACK1 DENND11 CDCA7 FGF13 PPFIA3 MRPL47 TREM2 TAGLN KDSR CDKN2B SRSF11 FKBP7 PTPN2 TNIK TMEM158 PPARD RNF138 PDIK1L RFESD KIF5C AKTIP ENDOG RNASET2 ENTPD5 HELLS RGS16 PLAA MAL2 GLIS2 MME CNRIP1 C14orf132 ANKRD29 COTL1 OR5P2 KLK10 MKX COL6A1 RNFT2 POLI PPT2 IFT70A ISL1 F2R USP53 DSC2 CTSH TCEA1 BCL2L13 AURKA ICA1 ZDHHC2 SGSM3 ABRAXAS1 CLMN TK1 CNDP2 PIMREG ASXL3 CLPX CYFIP2 NAALAD2 C5 PTCRA CHRM3 ITCH TCF3 SLIT2 PDLIM1 EID2B NMT1 H2BC12 CRIM1 SUPT3H MVD RNASEH2A IGFBP3 ZNF585A SKP2 FGF18 ECT2 MAU2 CDC6 EEF1A1 ZMYM3 FECH PELI1 RAB6B ATRNL1 UST OLFML3 NEGR1 TRNP1 OSBPL10 NCAPH TSPAN13 CRACDL LAP3 ENPP1 CDO1 MYL5 LDAF1 COX8A BCDIN3D IKBKG ESS2 MYCBP SLC41A3 HNRNPR HHEX SKIDA1 ZNF273 ACVR2A STYK1 TSPAN8 CETN2 ZNF322 TCF4 RPL39L PDLIM7 ASCC3 ADAM17 CCR5 FMR1 BST1 DMAC1 RACGAP1 SLAIN1 ZNF239 IDH3G JUN LGALS3BP PNMA2 CAPN3 MFSD8 GPD2 CYP51A1 KLRG1 RRP15 MMRN2 HTR1F CTSB RAB28 ANKRD11 SAMD14 PRDM13 FBN2 DEPTOR B2M SHROOM3 CD99L2 HMGA2 SNAI2 BCL3 DSCC1 CAMK2D DLD H1-0 LMO2 LINGO3 WBP11 ACTR1A MCM10 NIBAN1 ITGB5 CDK14 SLC9A9 KLF2 SDHA LAGE3 UROD INTS6L CLCC1 MAOA BST2 GLCCI1 CRAT SPMIP4 CHMP4C LPIN1 ITGAL AHNAK TRIB1 MAP3K20 PRDX1 SSR4 JUND MRPL4 FRMD4A AUTS2 ATP11C PLRG1 PTX3 CLNK ADGRL2 ADCY1 FANCF CDC42EP3 RGS5 DIP2A HNRNPA2B1 PPFIA2 ARHGEF28 GCAT STAT4 ACTR3 IFIH1 PPP1R7 EIF4B FOXM1 KLHL14 TIMM17A COLGALT2 IQCK MRFAP1L1 RARB SLC1A4 PRRX1 RAD54L NFE2L2 FSTL5 SGK1 NXPH1 CD74 SHMT1 HS2ST1 PUS7L JAM2 IFT74 FBRSL1 AGK S100A4 HTATSF1 PIGM GFM1 EEA1 KRT10 TRAPPC1 TMEM68 CCNE2 ELOVL4 AJUBA TXNDC16 TENT5A ANKRD46 UQCRQ DYNC1I2 PSMC4 BPNT2 VPS45 MLLT3 PPM1H ZNF347 ACTR6 GUCY1B1 PBK SH3BP2 RAP2B MYL9 SLC68A1 ADTRP DNAJB4 SH3YL1 PSMB7 UBXN8 SEMA6D CD99 SGCE SLC25A11 CFHR2 SLC16A6 TCTN1 IGFBP5 HSD17B14 SSBP4 IGF1R ERBB3 METAP1D RNF150 TCEAL8 ANXA3 ARIH2 BRCC3 MORC4 MEX3C TCF19 FNTA INSIG1 LIF NR3C1 CYLD ZNF804A DTL HIVEP3 TPI1 MCM7 PTGFRN ARHGAP5 PPA2 STUB1 FAM219B RBM24 MECP2 FGFRL1 G6PD MAP4K2 PAICS DKK2 EEIG2 LTB4R2 RTN2 SPRY2 CADM2 TLE4 MTF2 SH3BP5 SERPINB1 SLC37A4 MPPE1 MTURN WWTR1 NICOL1 INA MT1X API5 PLAGL1 GNA12 SPINT1 DSG2 CXorf38 TGIF1 VPS13C LAMP3 PSMB8 POLR3E MTHFR KANK1 SORL1 TGFB2 AGBL2 TGFA RGMB RPL15 TFF2 CEP55 TBC1D5 ELOVL6 TMEM266 RINT1 MT1HL1 RPL28 FLNA MS4A1 PSMD13 HS6ST3 KCP DEF8 NOP14 COPE GPR135 TIMCC SLC10A4 ANKFY1 SLC39A8 SVIP EIF4A1 IKZF2 LGALS3 TMEM33 IL1RAPL1 PFN1 PPP1R14C CENPN SLC26A7 YRDC BOD1L1 EIF5A RGMA TMCC1 ESRP1 L3MBTL3 PRKDC LPAR1 ZDBF2 TRIM7 KIF2C SVIL CEBPG SOSTDC1 TNS3 SLC7A1 ASPHD2 TMEM168 LEPROT PARP6 SH3RF2 FN1 TSPAN7 RAD51B AKR1C2 PSMB3 MYC LPXN FBXL5 CDH10 CASP1 MAEA ESYT2 BTD UTRN SNRNP48 DHRS7 TSPAN12 RAB31 CDCA5 NES ERO1A HPS3 ALDH9A1 EIF3L METTL23 NFKBIZ TM7SF3 NETO2 RPL13 PLK4 ZDHHC21 FRAS1 EPB41L2 TNK2 SRGAP2 MYCL KERA TLK2 KCND1 ARHGEF6 SLC6A8 PRX MCM8 HMGB3 GAP43 HNRNPL NPM1 HINT3 OSTF1 THOC2 MAPT FIBIN VBP1 WASHC3 MT1E CCDC50 CCNY MCF2 EBP SETBP1 TFDP1 DPYSL4 MNMIP1 TPP1 MMP3 HYCC2 TIMM9 MCM2 PVR TYMS SERPINF1 TMEM50A PELI2 NOVA1 ROBO2 PDIA3 ITPRID2 MAGI2 LIPJ TBX3 SUCLG1 HADH MRAP2 LGALSL CYP39A1 TSC22D3 RANBP2 E2F7 RPS23 JAG1 INAVA RNF144B ASPH ADO BMAL2 SHOX2 TENT5C BMP5 CD274 PPP1R12B ARMC10 VAMP7 ZNF423 MKNK2 COL4A1 COL3A1 TCAF1 GRK5 ELL KLHDC7B SLBP CD47 HERC5 PIK3R3 PGK1 MCM6 LIMA1 EMP1 NTAN1 NDUFS6 ZNF568 TOMM20 BCAP31 TTC39C COL11A1 SEC24A DMRT1 FAM13B SEC23B NEK11 ARMH1 APOE CNIH3 PCGF5 CNN1 ANKEF1 AGR2 ODAM CCDC28B TMEM242 DMRT3 PERP SPPL3 LEPR TTN TFAM HERC6 SGCG PARPBP UBE2U PRKAA2 HNRNPA3 APC LCORL ACTG2 NR0B1 NDUFA9 NSD2 TAX1BP3 SLC30A1 RBM46 TPP2 TMIE CD55 DOK6 STAMBP ZSCAN10 CTNNAL1 FAM241A DLG2 EPC1 HOXC13 PLA2G4A RTL8C ZWINT RBX1 MMGT1 TPM1 IDI2 HARS2 MED13 RSL24D1 RPL22 MTAP CAV1 TMED5 SIRT2 CXCL6 DNAJA2 LRRC49 ATP10B CENPK GFRA1 ZMAT1 ASMTL ARID2 NUB1 CFAP68 SPX B3GAT2 LIN28B PAOX NFXL1 WNT5B TMTC2 PARP8 HAVCR2 HASPIN CCDC138 TUBA1B AGA EVA1A GSAP PHLDB2 HDAC8 RPL37 RNF4 EML4 TMEM204 ADGRL3 PITX2 ALDOC DCLK1 DLG1 MAPK10 LIPG RSL1D1 SOX8 FGGY BRD3 SMC1A IFT81 EPB41L4A SLC44A4 DNAI4 YBEY LIPT1 CSRNP3 SEC24D DHFR PHF19 CFL1 F3 CSN3 RHOV GORAB NDUFS7 JAGN1 CHML P3H2 GDF15 EPHA2 LIMCH1 FZD8 FGF2 CREM FANCI CAT PAPOLA EEF1E1 COG3 EPS8 ADAM23 TBC1D15 TRAM1 CYB5B DSTN FZD3 CD36 PSMD1 TXNDC17 BACE2 TAF4B EXT2 TNFAIP8 PRR16 AZI2 CTBS MAN1B1 OTUD1 NR5A2 ADAMTS2 PMAIP1 CELF1 SLC27A6 ANKRD13A FERMT2 CREB3L2 POLR2G ZNF319 TFDP2 FOLH1 FBXL17 RABGAP1 GDPD1 NCOA7 FGF21 PABIR2 ACLY CENPU NEK2 MRPS28 NR6A1 RADX CITED2 PEX13 WDR76 PELO GIMAP2 CNNM1 STC1 GBE1 LMLN TMEM171 ROGDI TSACC DCDC1 BCL2 GBF1 CYP26A1 MCOLN2 DTD1 RFX2 ISYNA1 AK2 TOM1L1 NGF BRINP3 USP4 PDE9A PDZK1 ZBTB44 ETV2 PLXDC1 ANXA2 TMEM35A CHMP2B ZNF625 E2F8 BBS10 KLHL7 AGFG1 ZFPL1 ARL4C TAF1D C8B USP51 RRBP1 ANLN CHRNA3 IDH3B PTPDC1 MRPL19 NAA10 LZTFL1 PSMC6 BRD7 JADE2 RORA PDCD2 MPP2 NUPR1 SLC22A23 SIX1 TTK SPC25 WDSUB1 FH POFUT4 ZBED11 EXOSC9 CDCA2 PUM2 ZNF783 PSMB1 SHTN1 SAMD13 DRAM2 KCNMB4 AP4B1 CAMKMT KLF11 CIAO1 RRM1 FAM107B PIM3 CEBPD ADD1 AGAP1 TXNRD1 CCR1 PIGA CCDC91 ABHD2 FAM199X ETFA ITGA2 GSG1 HLA-DQB1 DNM1 MLLT11 PEX3 RFC2 GPR19 BCLAF1 GPAA1 MOGAT3 F2RL1 SUCLA2 DIAPH2 RALGPS2 PPARG RPL4 GATAD2B FAM193A SCHIP1 SCAF11 RAD18 NT5E NEO1 PI15 NUP210L RPS11 FADS3 RGS2 ZNF287 TMEM129 SRSF8 CBX7 MCAM CCNB1 JPH3 HDAC4 MBL2 RPS27 NOP53 INTS6 DBI ECHS1 SLC25A35 CTBP1 DOCK5 ASPM CKAP2L MFSD6 MAP7 ALDOA CEP68 SAXO2 LMBRD1 SALL1 HEMK1 HS6ST2 WSB2 CCDC47 PPIG EI24 COBLL1 CFAP46 KRT80 MCM4 TNIP2 BEND6 PDHB CRISPLD1 SHISA2 COX7A2L HMGCR CLDN11 TMEM250 GASK1B HOXD10 UVSSA MANEA FDFT1 DDX10 MELK TUBB FAS KPNA1 DNAAF4 SOD1 MED28 PRADC1 SFT2D3 EHD4 LGTN PJVK GEMIN8 ZNF655 ABCC4 PDE11A COL6A2 PPP1R9A OLFM3 PKP2 TPBG MAP7D3 TBC1D14 ZBED8 LYPD4 SUN1 PCGF2 PANK2 TEDDM1 FLRT2 IQCF2 PDE1A SLF1 MRPS15 MYBL2 TMLHE ERG28 PRNP TLE1 HARS1 MYEF2 UBE2D2 PGLYRP2 TAF5 KNTC1 PCSK5 OGFOD3 QPRT FAM135A ACOT11 ALPK3 CLEC1B NAP1L3 URI1 GPR157 BOLA3 PACSIN2 ATF5 ORC6 PAX9 EIF2S3 HAT1 GRAMD2B NPNT SRSF4 EVC PTGS2 ANKRD22 CTSK SUMF1 TPM3 NAGA SLC1A1 GUCA1B ATOX1 IL33 C1D EPHA7 UQCRC2 SERTAD3 PTP4A1 SBNO1 E2F5 NRDE2 SLC2A13 ALOX5 PTPN21 SMCHD1 IDI1 RANBP1 MAG IDH2 TMEM170B PDGFB THNSL1 PROSER2 RFC5 IER5 ACTA2 CXCR4 HTATIP2 FOS CDS1 DDX17 RNF170 CABLES1 MAML2 TRPS1 SH3BGRL3 TNFRSF19 HPGD SYNE3 AP4E1 LIPF PTGER2 BPGM VCAN MUC15 ME1 CXADR CCPG1 CYB561D2 TAF9B NFATC1 GRPEL1 BLOC1S4 HSD17B7 H2AC25 ACAD8 NRG1 P2RX4 SKAP2 SLC9A6 SLC16A9 DNMT3B PCDHA2 PTPRR YWHAE CDKN2C VCL LOX P4HA2 PRMT3 TIMP2 CC2D2A WTAP CTSO SNCG BTG1 KLF13 DET1 SNRPD3 APH1B PDGFRA KIAA0319L TAF5L CACYBP VCP KIF14 TGFBR2 GCFC2 TIMM8A PGM2 HMCN1 ZMYND11 SLC4A8 IDUA PNISR PRKD1 CARF HIBCH SAP30 KIAA0232 CHD5 FEN1 STAU1 MYLIP ZNRF2 GPATCH11 UHRF1 ANXA10 EIF1B KLF6 PCDH10 PKIA UQCRC1 DCN TIMELESS HPS5 BTF3L4 HSP90AA1 MGAT4C COQ2 VRK1 CAND2 ZPLD1 GRIK2 ELP3 CCHCR1 PIR UBAP2L MUSK DCAF16 DPH5 PKIB ATP6V1A PFKFB4 RAD54B PSMD2 CTSV PATJ BEND4 RNF128 JPT1 SLC25A21 LRRC8B MKLN1 PGAM1 MYBL1 ZNF451 DDX24 S100A2 TMEM220 ID2 VEGFA ITPRIPL2 PSMA2 PDE4D CLGN RFC4 APOBEC3B TMEM116 SLCO3A1 ATP6AP1 METTL4 IGL USP32 FRY GKAP1 RPA1 RBCK1 NDUFB3 TP53INP1 HSD17B4 TNS1 SYNGR4 ALAS1 HP1BP3 TMPRSS15 ADGRG6 MREG SENP6 QDPR ARMC8 PLP2 DHCR7 NAA38 LSM14A RAD50 COL1A2 PEG10 CCND2 SH3KBP1 PDHX SLC39A6 SPAG5 RGS12 CLDN23 ZNF835 GLUL HLA-E ACKR3 ARRDC4 PDK3 SEZ6L TFG CRABP1 MRFAP1 TYRP1 UBE2I NSF FANCD2 TRIB3 PTPA TJP2 GPR160 RHBDL3 AMMECR1L CERS2 IDS EFNA5 PACRGL ROR1 CD70 IGSF3 CSTA HPRT1 ALDH1A1 EIF2B1 PDS5A PKM MKRN1 MTRF1 PPM1K C5AR1 PDE4A PARP3 CFL2 HEY1 PLPP3 MTMR1 FAM162A HEBP2 SLC2A3 WDR43 ACSM3 SMPD1 NQO1 GSTM4 RPS15A VAMP4 EGR2 KCND3 ALCAM UGGT2 SEMA3E SAP30L PMP22 TBC1D1 TRIM47 LPGAT1 ETFDH NDUFV1 EIF1 FKBP1A ACAT2 IFI30 PRDX4 MT2A PLEKHG1 TRO FOXC1 S1PR5 AIG1 PIK3R1 PCMTD1 NF2 FRMD3 PRKCI SYNCRIP EDNRA DNMT1 RGS10 CACFD1 ABCA5 ST3GAL6 PRMT6 CLPB CORO1C ATAD2 AMT PDE6G FOSB TM9SF3 TMEM179B HMGCS1 SQLE NDUFC1 ZBBX TADA2B GGCX CEACAM1 PRPH TFPI DSN1 LLPH PHF6 PLSCR4 DDX19A DLGAP5 HSPA14 DACT1 HOXA10 TTC17 FASN NDNF COPS8 EGFR ELAPOR2 YPEL5 MICB MAB21L1 ZNF275 RLIG1 ASAH1 CPEB4 PCM1 RFC3 SCP2 TDRKH MTM1 ACO2 PSMB6 PLAT NSDHL SACS CFAP74 GGA2 NRARP TUBGCP4 SLFN11 FCGR2C FAM110B TRPC6 SHISA3 EOLA1 BMP7 LGR4 TRPC1 ZSWIM7 SLC5A7 DNM3 PSMB2 PHF20L1 RPL36A ABCC9 SIRT5 CYBRD1 SQOR CFAP300 PXYLP1 DCLRE1C ZNF581 CORIN HSPA2 ZNF260 LSS EXO1 CPT2 LRIG3 TNRC6C MACIR TNFSF18 YY2 ANXA1 STK26 H3C10 ING1 NDUFC2 ICAM2 C1orf21 GYG1 IL17RD CREG1 FAM89A OR10J1 ATP6V1D VMA21 PDSS1 CRISP3 SRGN EPSTI1 CNPY2 YLPM1 FGFR1 METTL21A NELFA UTS2B PDCD6IP ZNF267 ANXA4 TM4SF1 DCAF12L1 C6orf118 ZNF780A PALLD TGM4 STAU2 SPAG6 DGKQ THBS1 IFI44L CORO1A IKZF3 DHCR24 ENSA IL15 SLC27A2 VWA8 SMAGP PEBP1 NEFL TMEM260 ENY2 SNTB1 SOCS2 EIF2S2 RC3H2 GLIPR1 PGD ZCCHC18 CADPS2 SFXN3 IGF2R NDUFS1 IFIT5 TOP2A ITGB1 MCC ADPRM POSTN HACD1 ZNF12 GLRX DMRT2 FLRT3 EWSR1 ARAP2 APOLD1 LCA5 PCSK6 IL20RB RNMT BUB1 EIF2AK4 PARD3 SPC24 DLAT KIFAP3 ZNF285 SRSF10 ESPL1 CDC42 ACAD10 LRRFIP1 ZNF358 HOXB2 B4GALT6 LGR5 LMOD1 PHLDA1 ANAPC16 CCNF UBR7 FGFR3 ANK2 ATF3 SAMD5 DNASE1L1 TPD52L1 MTCL1 RRM2 ILF3 TMEM237 MSN PDLIM5 DCBLD2 GSTP1 SMC4 BCLAF3 BEND7 TRMT13 TACO1 QSOX1 NPFFR2
Column: pone.0052745.s008.xlsx-Table_S8-Table_S8_Differentially_expressed_genes_from_3_GEO_datasets
Caption: GSE33482, respectively. Differentially expressed genes in these 3 dataset were computed and displayed in **Table S8**  Differentially expressed genes in GSE15372 & GSE33482 & GSE28646. (XLSX)  Click here for additional data file

Paper: PMC3531383 (part 1 of 2)
